Gene lists read by software from the paper's tables and supplementary files (Rummagene). Names were converted to human gene symbols, whatever the organism studied; row order is not kept.

Genes (17): ANO2 ANXA9 BICC1 GAPDH HHEX KRAS MAN2B2 NEGR1 NFX1 NINL PTEN RGR SCN3A SMAD4 STAM TAF1A TRUB1
Column: gm357-S2.XLS-Sheet1-Supplemental_Table_1_Sequencing_and_qPCR_primer_pairs_used_in_validation_of_NextGen_sequencing_results
Caption: (Sanger method). Validation was conducted using tumor DNA. Specific genomic primer pairs (Additional file **2**)  Additional file 2Validation primer sets: sequencing and quantitative PCR primer pairs used in validation of next generation sequencing results  Click here for file

Genes (33): ANKRD2 ANO2 ANXA9 BLVRA CACNA2D4 CHRM3 CHRM5 CRISPLD1 DNAH9 ELOA2 FAT3 FSHR IQCE KRAS MAN2B2 MAPT MYH15 NEGR1 NFX1 NINL NKAPL NMB OBSCN OR10K1 OR4L1 OSBPL6 RNF214 SCN3A SEC61A1 SMAD4 SMPD1 STAM TAF1A
Column: gm357.nxml--Gene_ID
Caption: map within known annotated coding sequences. A list of all somatic missense (n = **2**)  List of somatic coding point mutations and small indelsNEGR1ANXA9OR10K1TAF1AOBSCNCHRM3FSHRSCN3AOSBPL6MYH15SEC61A1MAN2B2NKAPLIQCEBLVRACRISPLD1NFX1STAMANKRD2SMPD1FAT3RNF214CACNA2D4ANO2KRASOR4L1CHRM5NMBDNAH9MAPTTCEB3BSMAD4NINL

Paper: PMC3580412
